Source: Rummagene, which extracts columns of genes from supplementary tables. Genes are given as human symbols even where the study used another organism, and not in the table's order.

Genes (17): GALNT2 AGPAT2 ABHD6 MGLL PLIN1 IKBIP ITGAL TAP2 CD180 DAGLB ME1 ACLY RBP4 LIPE FASN FABP5 LEP
Column: 41467_2023_36148_MOESM3_ESM.xlsx-Figure_2d-Unnamed_1

Genes (9): INSR TRARG1 ABHD15 SNTB2 CALM1 CD163 ADIPOQ GPC4 MRC1
Column: 41467_2023_36148_MOESM3_ESM.xlsx-Figure_2e-Unnamed_1

Genes (12): PPP5C PDK1 PPP2R1A PAK2 STXBP1 SACM1L PTPN11 SYN1 RAB2A PRKACA PTPRF PPM1L
Column: 41467_2023_36148_MOESM3_ESM.xlsx-Figure_3f-Unnamed_1

Genes (970): WFS1 TNFAIP2 TECR TIMP3 GOLM2 KIAA0319L CKAP4 HLA-DPA1 CLPTM1L UQCRQ HACD2 F3 MAMDC2 PROS1 SUN1 ALDH1A1 ALG11 ATP5F1B STS VTI1B ECM1 HLA-C HSPG2 B2M ERP44 PC DGAT1 LETM1 RPL30 GNG12 RPS14 AHNAK PON1 LPL SORT1 APMAP ARF4 COL6A1 CST4 ATG9A RPL10A ERLIN2 HADHB LMAN2L ATP5ME ACTR3 TMEM165 UQCRC2 RNASE7 CD9 SPTB GNB2 KDSR SLC30A5 PLPP1 PPIA RAB11B HADH PDIA6 ANXA7 RPL13A ITGB3 PLPP3 VAT1 PGD SERINC1 CYBB CYP20A1 FKBP9 RAN ITGAV PRCP PSMA3 OLFM4 MCAM RRAS NRP1 SLC25A3 SGCB FAM3C SSR4 VDAC3 NT5E ACSL3 APOE RRAS2 POFUT1 SPCS3 APOA1 MGST1 TCP1 ITGA1 TM9SF2 AOC3 NDUFA9 LAMP2 RPS23 CDC42 HSD17B13 HLA-A GNS MME CDIPT RPS13 ECH1 LMAN1 TPP2 HBB CAND1 HADHA CA2 BCAP29 CTSG ALDH3A2 CLTC PDCD6 DDAH2 TSPAN14 MYOF CSNK2A2 RPS6 NAPG TGOLN2 APOC3 CYB5B GNAI3 LACTB AP2B1 MYH14 SEC61A1 ITFG1 ATP6V0A2 EMC8 CAPZB S100A11 PSMA6 CD46 FKBP2 MGST2 TSPO CA1 EPB41L3 ALDH16A1 ERMAP FAAH SEL1L AZGP1 CD82 MT-CO2 NID1 EMC3 RAB1A CISD2 RTN4 M6PR MEST BTNL9 SUB1 CYB5R3 RAB21 ORM1 ESYT2 TMX4 LTF MRGPRF CAPZA1 SLC2A1 HSD17B12 OSBPL8 RPL6 FTL VIM RPL8 DSP HSPB1 CYB5A ELMOD2 GASK1B ITGA5 SCCPDH SLC3A2 LGALS12 ENO1 ADAM9 DAG1 PRXL2A NAALADL2 ARL6IP5 CD63 ATP5PB PIGS CDS2 SFRP1 RPS9 PI4K2A MTDH TRARG1 CD81 CEMIP2 MFAP2 ATP1B3 SCD THEM6 THY1 VCP COX5A APOA2 TMEM87A TPI1 GPX8 HBA1 ELAPOR2 HLA-DRA SLC1A3 ERLIN1 SERPINB3 TM9SF3 CPD PDIA4 UBL3 ATP6V1A H6PD NDUFV1 C5AR1 CD53 MYDGF RPS19 GGCT PTGIS RFTN1 ACTR2 CKMT2 CD34 ANPEP PPIB NDUFS2 TMED4 RPS15A CP RDH5 CCT4 ALDH9A1 EMC2 HLA-DRB1 CD276 RPL23 SCAMP2 TAP1 SGCD F13A1 DYNC1H1 NDUFA11 EMILIN1 ATP9A KRT19 RAP1A RPL27A RPL14 LGALS7 LGALS1 STIM1 ALDH2 SLC27A3 PSMB3 CD151 TSPAN9 MYO1C ENPP4 VAC14 MAOA FCGRT ACSL4 GNA13 LDHB MAN1A1 CD14 PLA2G2A CCT3 RBP4 DNAJC13 S100A4 GPAM CD55 PKP1 RAP1B CD302 NTM BPNT2 NPC1 CLMP NAALAD2 ITGB2 SPTAN1 ATP6V1B2 ALPL TGM3 MFAP5 HSPA5 ARL8B GYS1 NUCB1 NDUFB4 GYG2 PTGFRN S100B MGST3 SLC7A10 PRDX2 SRI CLCN7 PEBP1 SLC44A1 SDCBP ABCA8 SLC25A10 ORM2 ITGA7 ERGIC3 PRELP PGRMC1 ACP2 MAN2A1 SGCE CYBA EPB41L1 C1QB NCCRP1 MFGE8 FABP4 ASPN RPL3 CAPN2 ALG9 RTN3 GALNT1 CSTA HPR ETFA LAMP1 CTSD LRPPRC PECAM1 MYL9 MCFD2 MIA3 PNPLA2 SSR1 LRPAP1 PRDX4 RPN2 C6 LEP CYC1 RCN1 RPS5 TMEM167A CLPTM1 DERA MDH2 CAVIN1 PRDX1 ECHS1 VTN RPN1 ACO2 ITGB1 KEL PLSCR4 FAF2 TMEM175 SNTB2 C3 EMC1 BPIFA1 ACACB SLC29A1 DOLK ITIH4 HM13 SELENBP1 MGLL CAV2 LAMA2 SLC25A20 STOM XRCC5 CYBRD1 MYO1D LMAN2 ABHD12 ATP5PO TLN1 ENDOD1 AGPAT2 TMEM43 KPRP MXRA7 RPS15 TGM1 DAD1 LAMC1 STT3A GYS2 GSTM3 F2 UBE2O SLC27A2 BST1 PRNP EHD2 DPP4 SEMG1 PGAM1 DPM1 COL6A3 YWHAB TUBB SLC1A5 SYVN1 DDOST YWHAE C9 MYADM CALU ELOVL5 A2ML1 YWHAZ CNTFR GNA11 TMEM245 IQGAP1 DCD PSMB4 FGB AMBP GLG1 TMEM222 STX7 ITPR1 RPL12 ACTB KPLCE DPM3 SERPING1 ANXA4 SPARC MACROH2A1 VPS35 ETFB DHRS7B RPS27 PTPRC MBLAC2 IDH1 FLOT2 ACE ANO6 GPNMB ELANE REEP5 HP PIGR POSTN HSPD1 GRAMD4 RAB10 ENG S100A16 SBSN DDR2 CKB TF VWF LAMB1 SRPRB SNAP23 RAP2B HBD CALML5 SERPINF1 FLOT1 BLVRB NAPA ANXA3 ESYT1 CTSB YIPF6 COX6C PDIA3 ITM2B SNRNP200 ACTA1 TMX3 FLNA COMT ITGAM IPO7 SLC25A46 CES1 GSTP1 DHRS7 S100A14 SEC22B TXN INSR RPL27 PSMD3 MDH1 SLC44A2 DERL1 PSMA4 CCDC47 ACADVL GNB1 CD163 ANXA1 TM7SF2 LCN1 GPR108 VDAC1 GPR180 PARVA GPX4 ATP5MG PGK1 ERLEC1 FUNDC2 VAMP3 RPL36 ORMDL3 ECE1 RPL13 RPL15 TMEM33 ALDOA PRDX6 TUBB4B CRYAB MAN1A2 TFRC TMX1 FBN1 DHRS3 BANF1 RAB7A LAMA4 GPD2 RAB14 TSPAN6 RHAG GSDMA CAT RPL7A LPCAT3 RPL18 CA4 MESD DHRS1 COL6A6 RAB5C YWHAG RACK1 DCN TM9SF1 SLC38A10 PIP PIEZO1 STEAP4 CISD1 LRP8 EEF2 PROCR YWHAQ DHCR7 AIFM1 SDHA AP3D1 AP2S1 ADIPOQ BASP1 FHL1 RPS3 IDH2 CPNE3 ATP5PD SEC63 APOC1 ADPGK HACL2 RPL32 ALOX5AP ACAT1 RPL11 H4C1 SDF4 RPS25 LGALS3BP PSMB1 TMEM205 CAPNS1 GYPC LSS RPS7 FASN PSMA1 RPS12 ABHD5 ERP29 ZG16B GALNT2 SFXN3 CES2 F5 ATP6V0A1 SPNS1 SLC19A3 SLC4A1 COX4I1 UGGT1 ANXA5 SURF4 ILK AK2 PDGFRB AQP1 CFD BTD MARCKS BSG LRP1 RPS20 NDUFA13 BCAP31 ATP1A1 LPGAT1 SPTA1 VDAC2 DLST ACAA2 LIPE ACTN4 RPS2 HSD17B10 PLOD2 STXBP3 PSMA7 EPHX1 ALG5 HAL SLC25A6 ATP11C SIDT2 RPS24 S100A10 MYH10 HSP90B1 STX8 JUP MRC1 SLC2A4 HPX CCT7 TMED2 ETFDH SEMG2 CALR DIPK1A PGRMC2 SQOR CD99 EPB42 CLU ZDHHC17 RALB REEP6 ITGA6 ANTXR2 SPCS2 GNAQ ATP2A2 PHB2 PARP4 BST2 MAGT1 FGG DSG1 HYOU1 CS NDUFS3 CAPN1 RPL7 FBN2 APOM RPS8 EGFR SAR1A HACD3 A2M APOH PHB1 SLC25A24 CLCC1 TMX2 PIGU SERPINA1 GNG2 OPA1 HEPACAM ATP2B4 PRG2 GSN STT3B TLR3 POF1B CPNE2 KRT6B MYL6 NPR1 SERPINC1 GNAS EBP LNPEP NDUFS7 F11R SEC61B PSMB5 GPD1 MAOB RPS11 SACM1L RPL23A FERMT2 TMED1 EGFL7 PLIN1 CFH PLIN4 S100A9 FABP5 ASPH ALG2 TMEM109 CAV1 ANXA11 RER1 ARPC2 INPP5K GANAB CDC50A ITGA2B RPL18A NSDHL CD44 A1BG PRDX3 GGT5 JAGN1 SERPINB12 TXNDC5 VCL TOR1A BLMH PGM1 C2CD2 GNAI2 SPCS1 ITGB5 RPL9 SUN2 CD36 HSPA8 LANCL1 CNP RPL22 LBR RAB18 RTN1 APOB PFKL VLDLR SLC12A4 MLEC SLC40A1 RETSAT HK1 RHOG PRKCSH SAMM50 MYH9 FOLR2 DNPEP PIP4P1 HINT3 VPS13C RDH11 VCAN LAMB2 SLC25A11 HSPA12A SEC11A GPX3 NCLN ATP5F1C PIGT PBXIP1 GYG1 SLC25A5 CNIH4 CAVIN2 SLC25A1 ASAH1 RPLP2 NCSTN S100A13 CMA1 LGALS3 ACTG1 PON2 LPA ATP5F1A CD5L AIFM2 ERGIC2 COPA APCS SGCG LBP ITPR2 CPM CD59 TMT1A ANK1 SLC16A7 TOR1AIP2 TMEM63A GLIPR2 MRC2 ANXA6 XRCC6 AGPAT3 PDHX SUOX KIAA2013 FTH1 ATL3 NID2 AP2M1 ARG1 ERG28 RNH1 S100A8 RAB5B RPS27L CANX PSMA2 TEP1 ERO1A EPB41 ABHD15 MPO RPL4 DPP7 PSMA5 MRAS PKM S100A6 RPS18 TKT CAPZA2 P4HB PSMB7 ALDH4A1 ABCB6 SPTBN1 COL6A2 ANO10 LEMD2 ERAP1 DCAKD EPB41L2 MVP CD47 SLC27A1 TMBIM1 MPP1 SLC14A1 ERGIC1 PDCD6IP RAB35 SYNGR2 IGF2R PREB AP3B1 GNAI1 C4BPA CRELD1 VAPA DSC1 EFEMP1 IMMT LYZ IGSF8 GOLT1B VKORC1L1 CDSN RPS3A LAMA5 MPC2 BCAM TPST2 HSP90AA1 GPR107 CST3 PSMB2 TMEM106B ACSL1 DNAJB11 SCARB2 DCXR CACNA2D1 CPNE1 MSN APOD MTCH2 SERPINH1 GDI2 C4A CLDN5 TAPBP ZMPSTE24 DLAT HSD17B11 C1QC TM9SF4 DPYSL2 STX12 NDUFS1 UQCRC1 ATP6V0D1 TGFBI SYPL1 HLA-B TMED9 MOGS TMED10 GAPDH PCYOX1 HSP90AB1 PRH1 CAVIN3 TMED5 S100A1 TINAGL1 DECR1 CDH13 LDHA CASP14 PSAP RALA SYPL2 ADAM10 C5 FBLN2 TPP1 AP2A1 ENPP1 FCN3 NNT RPL21 SLC30A7
Column: 41467_2023_36148_MOESM3_ESM.xlsx-Figure_7a-Unnamed_45; 41467_2023_36148_MOESM3_ESM.xlsx-Figure_7b-Unnamed_9

Genes (16): DAGLB FABP5 PLIN1 CD180 IKBIP TAP2 FASN ACLY RBP4 GALNT2 ME1 LIPE ABHD6 AGPAT2 MGLL LEP
Column: 41467_2023_36148_MOESM3_ESM.xlsx-Suppl_Figure_4d-Unnamed_1

Genes (9): SLC27A1 CD163 GPC4 SNTB2 ABHD15 INSR ADIPOQ MRC1 CLEC10A
Column: 41467_2023_36148_MOESM3_ESM.xlsx-Suppl_Figure_4e-Unnamed_1

Paper: PMC9911726
